Gene lists read by software from the paper's tables and supplementary files (Rummagene). Names were converted to human gene symbols, whatever the organism studied; row order is not kept.

Genes (5): HIF1A HSF1 MYC NFKB1 STAT3
Column: elife-60745-supp4.xlsx-Sheet1-ANAT
Caption: knowledge-based multiple analyses examining their centrality in the selected gene signatures in each comparison (**Supplementary file 4**)  Related to Figure 4.Full results of transcription factor ranking of all comparisons

Paper: PMC8257251
